Paper: PMC11968629
Source: Rummagene, which extracts columns of genes from supplementary tables. Genes are given as human symbols even where the study used another organism, and not in the table's order.

Column: 12672_2025_2184_MOESM1_ESM.pdf-0-MARCHF11
Genes (10): KCNK5, IFIT5, FOXN4, CPVL, CDC42EP1, CD59, NDNF, FCGRT, MOXD1, ASAP3

Column: 12672_2025_2184_MOESM1_ESM.pdf-0-RAB26
Genes (12): GALNT13, MFAP4, DACT3, SLFN5, SMURF2, PSMB5, S1PR2, NAPSA, SCPEP1, ADRA2C, TEX101, CSGALNACT2

Column: 12672_2025_2184_MOESM1_ESM.pdf-0-RIPPLY2
Genes (11): LUM, PTPRN, DARS2, ZNF768, CLEC7A, AHR, DPP4, TMEM50B, TNFSF12, UBE2QL1, SAMHD1

Column: 12672_2025_2184_MOESM1_ESM.pdf-0-ALDOA
Genes (11): KCTD12, TMPRSS2, ALOX5AP, H2AC11, GJA5, DRAM1, SFTA2, TNFSF10, EMILIN2, ATP13A4, OR51E1

Column: 12672_2025_2184_MOESM1_ESM.pdf-0-QSOX2
Genes (9): ZNF704, TLR2, TRAM1, MEOX2, DCN, UNKL, SLC12A2, ENTPD8, HNMT

Column: 12672_2025_2184_MOESM1_ESM.pdf-1-MNDA
Genes (35): GLIPR2, CD1C, RRM2B, GTPBP4, MSR1, SHROOM4, HLA-DQB2, GLIS3, RPRM, SHC1, AXL, MARCO, CDK5RAP2, SPI1, PITX1, OLR1, SLAIN1, SUCNR1, TIPE2, VCX3A, H2AC17, ZFP36L1, SYNE1, SSX1, ISM1, PLEKHG1, MSMO1, ICAM1, TREM2, MCRIP2, COL8A2, GUCY1B1, SPON1, SLC34A2, ITGAM

Column: 12672_2025_2184_MOESM1_ESM.pdf-1-NR3C2
Genes (38): CLIC4, CACNB2, ZCCHC24, CSF1, NEXN, RASL12, C1R, KCNA3, HHEX, ENTREP1, CD4, C1orf162, GUCY1A1, FCGR2A, B4GALNT1, DNER, TBX5, PKD2, NSG2, FCN1, IL1B, SCARF1, CLIC2, RPP25, CYTH3, SLC7A1, ADRB2, A2M, DSP, CCR1, PLN, CKS2, UBE2T, FMO2, EVA1C, LY75, FCER1A, CLEC5A

Column: 12672_2025_2184_MOESM1_ESM.pdf-1-APOBR
Genes (33): FGL2, SMPD1, TMEM37, GPC3, SCGN, COA6, EHD2, ITGB5, PRKAR1B, CCL2, CX3CL1, ERG, LRP8, ARVCF, TMEM273, MED27, EGLN3, ADAP2, PAPLN, BRI3BP, RAB31, H2BC12, UCK2, SOD3, SYT1, SLC5A3, EXPH5, ADPRHL1, KCNH6, MEF2C, APLP2, LY6E, ADCY9

Column: 12672_2025_2184_MOESM1_ESM.pdf-1-CHRNB2
Genes (39): FRZB, CDC50B, SAMD4A, LAMA2, PRRG4, CKS1B, CALCB, RRAD, GGTA1, ITM2B, IL33, JAKMIP1, LBH, PLXND1, OGDHL, AOC3, IL1RAP, MAN1A1, PLTP, IL1R1, PXDC1, PTPRE, H2BC17, CCDC8, SCG2, HCK, TMEM25, LAMP3, ARHGAP20, PLEKHH2, PRELP, C7, HVCN1, MRPS6, SLC40A1, ACSL5, NR0B1, AP1S2, AMOTL2

Column: 12672_2025_2184_MOESM1_ESM.pdf-1-DOK4
Genes (36): CHADL, ANTXR1, TRIL, IFNAR2, TBX1, RARRES2, RBMS3, SYT5, SYNGR4, CYSRT1, MGLL, MYLK, SLC37A2, DHRS3, ANOS1, SNX18, ADGRF5, CH25H, LST1, EGFL6, SIGLEC9, NXN, CSF1R, HNF1B, CDC20B, ELN, CTSO, SGMS2, PLXDC2, ITGA9, LHFPL6, GPR34, FUCA1, WFDC2, SESN3, SELENOI

Column: 12672_2025_2184_MOESM1_ESM.pdf-2-RP11-147L13_11
Genes (38): AIF1, HOXA5, IFIT2, INAFM2, LY86, PIM3, SYT4, DTL, NRROS, ZNF608, IGSF6, NRGN, SGCA, CASS4, SLC15A3, HSPD1, CX3CR1, ARHGAP29, TBX4, CD1A, P2RY13, IER5, GRAMD2B, FAS, SSC5D, MAL2, COL8A1, TXNRD1, USP44, ARHGAP23, SUSD2, ENPP2, TGFBR2, CYP2S1, B3GNT8, MAFG, DES, NME4

Column: 12672_2025_2184_MOESM1_ESM.pdf-2-LMO3
Genes (41): CD52, MAL, CHGA, LMO2, HSPE1, CXCL14, S100B, TXN, PAMR1, SNTB1, FBXO6, KCNA3, HILPDA, IL6ST, RBPMS, BHLHA15, BMP4, MCEMP1, SRI, MFNG, PODN, HIP1, MAMDC2, IFT57, FBLN1, COX7A1, SLCO2A1, COL9A2, MS4A7, TLE2, SOX12, ST3GAL5, SLC22A3, ABCB6, MS4A4A, NKX2-1, VSIG2, CD1E, GAS7, ECM2, GPI

Column: 12672_2025_2184_MOESM1_ESM.pdf-2-FGFR2
Genes (37): DAB2, FBLN5, SCARF2, PTK7, NEDD9, KYNU, B4GALT4, CD83, EPB41L2, HPGDS, PTGER1, OGFRL1, SORBS1, FGD6, ITGA8, RAB42, NBL1, MAGEC1, DPYSL2, GXYLT2, KHDRBS2, GPC4, SLC47A1, CHRDL1, SVEP1, PTGDS, VSIG4, ID4, SNAP25, CYBB, PRC1, ST6GALNAC1, TMEM130, HMCN1, GRK3, MGP, MPEG1

Column: 12672_2025_2184_MOESM1_ESM.pdf-2-TNS1
Genes (36): SLC38A3, PKMYT1, LMOD1, CD300C, ZC2HC1A, SNED1, TRIM9, DOK2, OSCAR, CD207, EGR2, H2BC11, SNX25, ENG, CACHD1, PAQR6, SHISA3, PDE9A, HDHD3, NUPR1, C4A, DHCR7, RENBP, MYH10, LCP1, SPRED1, OSBPL1A, PDP1, CLIC6, GPNMB, OPN3, CLEC10A, STING1, ARHGAP18, TMEM125, GABRB3

Column: 12672_2025_2184_MOESM1_ESM.pdf-2-ETV1
Genes (35): ESYT3, FCGBP, INSL4, CD47, MRC1, CSDC2, ANKRD65, FMO3, PIGR, RFTN1, HLF, INMT, COL21A1, LPCAT2, PCP4L1, CCDC3, PRAM1, ARHGEF6, VTN, MAGI3, TYROBP, PTGER4, B4GALNT3, H4C9, MMP2, TRPV2, FXYD6, CAT, EFS, ARHGDIB, CD302, EBF4, STAC, CABLES1, RAB32

Column: 12672_2025_2184_MOESM1_ESM.pdf-3-BICC1
Genes (38): MAML2, LRRC75B, TMPRSS4, UBE2S, WDR91, TRIM22, DDAH1, MSRB3, P3H2, LRRC25, SFTPA2, EZH2, CILP2, FUT2, NEK2, CD86, MS4A6A, LIPA, CTSV, MTUS1, CEBPA, TREM1, RAPGEF5, HLA-DPA1, IFI44L, TMSB4X, SERPING1, SPARCL1, CADM1, RAB3B, DRC10, BCAM, SLC11A1, INPP5J, GRAMD2A, F13A1, MAOB, COL16A1

Column: 12672_2025_2184_MOESM1_ESM.pdf-3-PTGIS
Genes (33): SIGLEC1, COL14A1, VASN, BUB1B, CCL13, RRAS2, NKD2, H2BC4, SDC3, TEDC2, HACD1, TFAP2C, CD300LF, SCTR, CRYAB, LIX1L, HERC5, DSG2, WDFY4, CDH16, MYH11, CTSH, CD14, CTSZ, RGL1, FHL1, EFEMP2, ANGPT1, GPD1, TSPOAP1, C16orf89, SCN7A, ADH1B

Column: 12672_2025_2184_MOESM1_ESM.pdf-3-SPRY1
Genes (42): ENC1, TMEM47, TMEM100, FOLR2, APOBEC3C, FPR3, HBB, NFIX, TIMP2, GSTP1, CCN1, FGFR3, DKK3, PILRA, EDNRA, ITGB2, HROB, CD44, JAML, COL22A1, PKP2, PLEK, OLFML1, HMMR, CCL23, SMIM3, FGR, GPR160, ACE, HSPB8, ENPP5, CMTM7, NSMF, TCN2, SEC14L6, EGFR, SLC2A1, LCP2, TRIM16, PAPSS2, INA, PPP1R14C

Column: 12672_2025_2184_MOESM1_ESM.pdf-3-FABP3
Genes (39): SH3BGRL2, PTPN22, CYP27A1, RNASE1, CPQ, TFDP1, LAIR1, HK3, VIM, IFIT1, SERPIND1, CLEC2B, VSTM4, CAVIN2, UBTD1, PLEKHO2, SELP, PPP1R14B, CMAS, PLK1, MXRA8, TGM2, H2BC18, PMP22, SLC15A2, SFTPB, CXCL17, PTGS1, DPT, H2BC21, GAL, CYBRD1, ACHE, TBX2, DLX3, INSM1, RETN, F12, H2BC5

Column: 12672_2025_2184_MOESM1_ESM.pdf-3-MPZL2
Genes (35): B4GALNT4, FAM162B, LRIG3, ASPHD1, H2AC7, H3C10, KCNJ15, HPN, DLC1, LRRC31, PLLP, MYL9, PTPN13, PRSS21, EVA1A, LGALS3, C3AR1, MUC21, SFTPA1, WLS, SLC24A3, GGTLC1, LGALS2, CUL4A, TCF21, SPTBN2, CDK5R2, PLCH1, BCL2A1, CALCRL, BMP5, MFAP2, CSF3R, PGD, PPARGC1A

Column: 12672_2025_2184_MOESM1_ESM.pdf-4-PRTFDC1
Genes (32): PER3, HERC6, TGFB1, ROS1, GJA1, VCAM1, TSKU, FOXA2, PDPN, LGALS9, ASPN, SULT1A2, PGM5, FCER1G, CENPF, JCHAIN, CD1B, IL7R, CEACAM4, CDKL2, SFRP4, FIBIN, POPDC3, SPOCK2, ACP5, HHIP, FOXF2, COL27A1, ATP2B4, ITGBL1, EVI2B, GPRIN1

Column: 12672_2025_2184_MOESM1_ESM.pdf-4-LOXL1
Genes (33): FLRT3, HLA-DRB1, MICAL2, ACVRL1, CCL21, ARHGAP31, NEFL, SIX1, CD74, HHIPL2, PPP2R2C, PRSS12, IRS2, RCAN2, INHA, HIGD1B, GABRE, LAPTM5, H2AC6, GGT1, GNG4, ZFP42, CENPU, MSN, COLEC12, SLC60A1, EMCN, SYNGR3, ARSD, PTPRU, SFTPD, CYP1B1, KITLG

Column: 12672_2025_2184_MOESM1_ESM.pdf-4-SPN
Genes (37): HLA-DRA, TLR4, LPCAT1, COMP, LTBP2, HBA2, TUBB3, MEGF6, GPR68, KRT15, HLA-DQB1, LYPD3, ADAMTSL2, PAQR4, NIBAN1, SIK1, NFAM1, HFE, FAM184A, MIF, RRM2, STAB1, SERTAD4, TMEM178A, ESAM, TNXB, HAS3, APLP1, DPYD, STEAP4, RASSF2, SLC22A31, ANXA3, LRRK2, IFIT3, RNASE2, IL17RB

Column: 12672_2025_2184_MOESM1_ESM.pdf-4-SRPX
Genes (35): CSTA, PLAAT3, GMFG, EVI2A, TAFA5, H3C4, GNG11, SLC16A14, RAMP2, BIN2, CFI, RGS10, EDIL3, RSAD2, LDLRAD1, PIK3AP1, ANGPTL2, PDGFRA, HLA-DMB, SAPCD2, SLIT2, EID3, PECAM1, SLCO2B1, KCTD3, MATN3, DAPK1, SLC27A2, KDR, SIRPA, AQP4, MRC2, NFE2L3, ITM2A, LRP1

Column: 12672_2025_2184_MOESM1_ESM.pdf-4-OR7E47P
Genes (34): THBS1, HGD, LSP1, TMT1A, LTK, LACTB2, PEBP4, CSF2RB, PLAAT4, ACSL4, SNX10, ACAD8, LYZ, SORL1, AQP3, PALM3, WNT2, MX1, PBK, NPR1, CTSS, VGF, SLC4A4, SEMA5A, PFKP, H2AC13, LRRN4, TNFRSF19, ATP8B1, SGPP2, GPRIN2, CPLX1, KLRG2, AQP9

Column: 12672_2025_2184_MOESM1_ESM.pdf-5-POF1B
Genes (37): SDC2, H2BC8, P3H3, CDCP1, SLIT3, HSD11B1, GGT5, FABP4, NPC2, CCL3, IFI6, KIT, IER5L, TEF, AURKA, CYP4F11, CD53, IRX6, NDN, TNNC1, CAVIN1, COX4I2, IRF8, CPXM2, GLB1L2, CMPK2, TINAGL1, SPDEF, FCGR3A, GALNT18, CLTRN, FILIP1, VWA2, FADS2, CNN1, ACKR2, SCUBE2

Column: 12672_2025_2184_MOESM1_ESM.pdf-5-AEBP1
Genes (38): SELENOP, BMP2, CD37, IFI44, GATA6, NMB, ADRA2A, MISP, SCUBE3, HTR2B, ZNF385B, CYP4F3, TMPRSS11E, PKDCC, OGN, CXCL12, TRPC6, ENDOD1, KLHDC7A, UGDH, GCLM, HSD17B6, PRODH, BMP3, HOPX, TMEM98, NCF2, SLC7A5, TAGLN, EFEMP1, RGCC, ZNF90, CLDN1, CYP4B1, UBXN10, MAGEC2, BEX3, STX1A

Column: 12672_2025_2184_MOESM1_ESM.pdf-5-SYT13
Genes (32): ME1, FOXQ1, TUBA1A, SCD, HLA-G, CCL18, ITGA3, ALKAL1, DUSP4, CRYM, HPGD, SCG3, ADGRG6, MAGEB2, KRT19, ITGAX, GAPDH, FBN1, GPSM3, ATP10A, PPP1R1B, SEMA3A, APOC1, FCN3, AKR1C2, GDF10, TFPI2, CAV2, ADAMTS8, OSMR, IL27RA, HSPB6

Column: 12672_2025_2184_MOESM1_ESM.pdf-5-SPRR3
Genes (33): CDH11, CACNA1H, SRXN1, CALCA, NPY, LTB, CHML, MARCHF9, NUSAP1, ELF5, CEACAM6, VEGFD, ABCC2, CPLX2, ZNF486, KCNH2, GIMAP4, HABP2, NQO1, ACTA2, C4B, CCDC80, ALDH1A1, SGK1, SHE, CRISPLD1, RHOV, CHST2, SELPLG, MBIP, CHIT1, TPX2, B3GNT7

Column: 12672_2025_2184_MOESM1_ESM.pdf-5-CTSF
Genes (34): FILIP1L, PLAC8, VIPR1, TMEM119, HOXD1, HLA-DQA2, SDCBP2, AMOT, SLCO4C1, CLIC5, GALNT6, HLA-DMA, MAGEA12, TDRD5, NDRG2, PTGR1, TNFSF13B, HTRA1, THBS4, PCOLCE2, GLB1L3, PTPRC, AGER, IGF2BP2, AKR7A3, AKR1C1, MX2, CISH, PCDHB5, MAFK, LYNX1, PLEKHG4B, KCTD14, ANPEP

Column: 12672_2025_2184_MOESM1_ESM.pdf-6-AZGP1
Genes (34): HTN3, RELB, XCL1, CD1E, COLEC12, TAPBPL, HLA-DQA2, CTSL, LCN1, PGLYRP1, DEFB110, DEFB103A, PPBP, IFI30, MMP12, CXCL5, MAVS, DEFB123, SEM1, HSPA4, IFNA14, DEFB115, HLA-C, HLA-F, RAET1L, DEFB106B, KIR2DL4, PSMD8, IFNA2, S100A3, PSMC5, DEFB105A, NFYB, KLRC2

Column: 12672_2025_2184_MOESM1_ESM.pdf-6-B2M
Genes (33): NFYC, DEFB105B, DEFB104B, KLRC3, DEFB114, CD4, KIR2DS1, KLRC4, HSPA5, CXCL3, IFNA4, LCN8, ZC3HAV1, TMSB4Y, UBR1, HLA-DQB1, IFNA16, PROCR, HLA-G, SERPIND1, PSMC6, CXCL11, COLEC10, REG3G, PSMD10, DEFA3, BPIFB6, HLA-DMA, ZC3HAV1L, S100A1, CTSS, RFX5, KIR2DL5A

Column: 12672_2025_2184_MOESM1_ESM.pdf-6-CALR
Genes (33): HSPA6, S100A14, PSMD11, DEFB113, IFNA17, ADRM1, PSMD1, DEFB107B, RFXAP, CD8A, DEFB132, LGMN, CXCL14, DEFA1, CXCL6, ERAP2, HLA-DMB, KIR2DS3, BPI, HLA-DRA, KLRD1, HFE, DEFB128, TMSB15A, IFNA5, AP3B1, DEFB103B, LEAP2, RAET1G, DEFA1B, DEFB129, FCER1G, DEFB131A

Column: 12672_2025_2184_MOESM1_ESM.pdf-6-CANX
Genes (33): CD8B, DEFB108B, HLA-DOA, PSMD2, IFNA6, CCL13, PSMD13, HLA-DRB1, S100A9, IFNA21, RFXANK, DEFB134, PDIA2, PGLYRP3, S100B, MR1, HSPA8, SLC10A2, ULBP3, DEFB127, BPIFB3, CCR10, FCGRT, CXCL16, LCN10, ECPAS, DEFB112, CXCL1, PSMB8, TMSB10, LTA, SFTPD, KIR2DS4

Column: 12672_2025_2184_MOESM1_ESM.pdf-6-CD1A
Genes (34): HSP90AA1, DEFB130A, CXCL12, CELA1, CCL1, LCN9, PDIA3, PSMC1, PSME1, TAP1, IFNA7, HAMP, PSMD6, ULBP2, LCN12, HTN1, HSPA1A, TRPC4AP, HLA-DOB, DEFA6, DEFB110, KIR2DS5, DEFB4B, IFNG, S100A8, SLPI, CD74, S100P, PGLYRP2, S100A13, CIITA, HLA-DRB3, PSMD3, S100A16

Column: 12672_2025_2184_MOESM1_ESM.pdf-7-DEFB131B
Genes (41): OBP2A, MUC4, NOX3, PML, APOBEC3A, CTSL, TGFB1, ACTA1, LALBA, NDRG1, CCL21, NOD1, RNASE7, PMP2, TANK, FABP5, DES, TNFSF10, CRABP2, CCL4L1, CCR6, TLR2, PDGFRA, ANXA6, PDCD1, EPPIN, CHIT1, TCHHL1, FABP12, LBP, CYLD, FGF2, ALB, CD14, CSK, RNASE3, CCL19, PGC, TPT1, GDF15, DLL4

Column: 12672_2025_2184_MOESM1_ESM.pdf-7-DEFA1A3
Genes (41): PCSK2, SRC, NFKB1, FABP9, SYTL1, TINAGL1, NEDD4, PF4V1, ABCC4, CCL13, F2R, PLTP, KLRK1, SLC29A3, ACKR2, AEN, IFNA1, IL12B, CD8A, APOD, APOBEC3H, KLKB1, DUOX2, DCK, MASP2, VEGFA, FGA, SLC40A1, TPM2, ACO1, ECD, GNAI1, IRF9, CCL7, RBP4, MAPK8, CCL20, FABP3, PIK3CG, IL22, CRABP1

Column: 12672_2025_2184_MOESM1_ESM.pdf-7-LCN1P1
Genes (42): SLC11A1, VTN, PLAU, SOCS1, MAPK3, OAS1, MMP9, TCF7L2, APOBEC3G, TMPRSS6, CD4, IFNGR1, CCL5, RBP7, HGF, MX1, SERPINA3, DAXX, FABP2, CCR7, BPIFA1, SFTPA1, CD40, ELN, TLR8, PCSK1, CST4, MPO, TRIM22, KCNH2, TRIM27, IKBKE, NEO1, WNT5A, ORM2, APOBEC3C, IRF7, TLR3, CCL18, CYBB, ADIPOQ, ARRB1

Column: 12672_2025_2184_MOESM1_ESM.pdf-7-S100G
Genes (42): RSAD2, ANOS1, FABP4, F2RL1, SLC22A17, RNASEL, CXCR1, TNFRSF10A, BPIFA2, DUOX1, FURIN, VIM, MASP1, SPINK5, LANCL1, AHNAK, ELAVL1, AGER, DMBT1, STAT3, TFRC, FABP6, CCL27, IL1B, BST2, ISG15, CCL17, CCL3, LCNL1, IREB2, GNLY, RELA, JUND, ARG2, CSRP1, NOX4, HDAC1, RIGI, ORM1, TLR7, DDX17, IL27

Column: 12672_2025_2184_MOESM1_ESM.pdf-7-DEFA7P
Genes (42): TKFC, STAB2, AQP9, JAK1, MAPT, PTGS2, MARCO, PAEP, IFNL1, C8G, PROC, CCR8, CCL15, WFIKKN1, PPIA, PPP4C, STING1, LTF, MAPK14, NOD2, IRF1, ROBO3, TLR4, TLR1, OBP2B, R3HDML, ISG20, CD81, TNF, IFIH1, IFNLR1, TNFRSF10B, VCAM1, IL7R, ILK, BPHL, STAT1, CCL26, UNC93B1, DHX58, CCL20, ADAR

Column: 12672_2025_2184_MOESM1_ESM.pdf-9-CCL2
Genes (40): CCL4L1, EDNRA, CCL7, CSF2, CMTM5, BMP1, PTAFR, ADM2, CCL3, DEFA1, FGF10, CALCB, XCL2, CXCL2, CCR6, PPBP, GALP, CXCL1, PLXNA2, EBI3, ESM1, FGF20, FGF12, CXCL16, GDF3, SEMA6C, CCL21, APLN, BMP7, SEMA3B, PTGDR2, GHRH, DEFA5, SEMA4C, CCL27, CTSG, CKLF, CGB3, CXCR3, FGF7

Column: 12672_2025_2184_MOESM1_ESM.pdf-9-CCL20
Genes (40): GDF5, FGF8, CXCR4, EDNRB, DEFB1, AREG, SEMA4D, CGB1, CXCL17, CX3CL1, CMTM6, C5AR2, CCL15, PLXNA3, AGRP, CAMP, CCL8, CXCL10, FGF13, GHRL, SEMA6D, SEMA3C, CXCL3, GAST, BMP10, DEFA3, CCR7, CCL3L1, ROBO1, EDN1, BMP8A, CSF3, FGF21, FAM3B, FGF2, CCL5, CCL22, CCL28, CLCF1, C5AR1

Column: 12672_2025_2184_MOESM1_ESM.pdf-9-CCL21
Genes (40): MANF, CAT, CSH1, FGF14, FGF22, BMP15, EDN2, GDF6, HTN3, CLEC11A, CXCL2, CXCL5, DEFB103B, FAM3C, GIP, DEFA5, FPR1, GCG, CCL23, SEMA3D, SEMA7A, CCL16, AGT, BMP8B, CXCR1, ACKR2, CD320, CCL7, SEMA4F, CXCL11, ROBO2, CCR8, PLXNA4, CGB2, CCL3, FGF9, PROK2, CMTM7, CXCL1, CXCR5

Column: 12672_2025_2184_MOESM1_ESM.pdf-9-CCL22
Genes (41): ROBO3, FAM3D, CMTM8, EDN3, CCR9, CXCL6, BTC, CXCL10, CCL8, CCL3L1, CCL24, CMA1, PLXNB1, FPR2, GDF7, DEFB1, CGB5, SEMA4G, BMP2, CDNF, DEFB104A, GDF1, CXCR2, VEGFD, CXCL3, CXCR6, FGF16, CCR1, FGF23, CCL3L3, CXCL12, RNASE2, CSH2, CD40LG, CXCL8, AMBN, GKN1, SEMA3E, CCL17, CCK, SLIT1

Column: 12672_2025_2184_MOESM1_ESM.pdf-9-CCL23
Genes (40): CCL25, GDF9, CXCL9, CGB7, CCL18, DEFB103B, GDF10, SEMA5A, ARTN, SEMA3F, FGF17, CKLF, ACKR4, MYDGF, SAA1, FPR2, FIGNL2, GMFB, LTB4R, FGF3, CNTF, ACKR3, CXCL11, AMELX, LECT2, FASLG, EGF, CCR10, RXFP3, CD70, CSHL1, DEFB4A, SLIT2, BMP3, CCL4, PLXNB2, CXCL5, CMTM1, CCL1, CXCL13

Column: 12672_2025_2184_MOESM1_ESM.pdf-10-GPHA2
Genes (41): TG, RNASE2, CCR1, IL19, CXCL8, RABEP1, ACKR1, SLURP1, TXLNA, SEMA5B, AIMP1, CRIM1, NTF4, IL25, AGTR1, NENF, CX3CR1, ANGPTL4, INS-IGF2, ENDOU, IFNA10, LTBP4, BMPR1B, TNFSF18, TNFRSF11B, LHB, PDYN, VEGFB, NPPC, CCR9, IL32, SEMA3G, ACVR2A, ESRRA, POMC, IL36G, HAMP, IL15, IFNW1, IFNA5, PROK2

Column: 12672_2025_2184_MOESM1_ESM.pdf-10-GPHB5
Genes (42): TYMP, NPY, IL33, IL16, IFNA6, RABEP2, VEGFC, EDNRA, CXCR3, TNFSF4, BMPR2, SEMA6A, PENK, ACVR2B, ANGPTL6, NTS, S100A6, MDK, ESRRB, PPBP, NGF, IL1A, TNFSF10, INSL3, SECTM1, IFNA13, HBEGF, IL1RN, IL9, SPP1, IGF1, IL26, KITLG, CCR10, TGFA, SEMA4A, ACKR4, LIF, AGTR2, CRLF1, PDGFA, PSPN

Column: 12672_2025_2184_MOESM1_ESM.pdf-10-GPI
Genes (41): PF4, IFNA14, BRD8, IL17A, SEMA4B, IL34, TGFB1, CXCR4, INSL4, CCR3, REG1A, IFNA7, ACVRL1, LRSAM1, HDGF, IL2, SEMA3A, CCRL2, KL, SEMA6B, CRLF2, IL1B, PDGFB, EDNRB, INHA, IL27, SAA1, NUDT6, VGF, PTH, MIA, SST, TNFSF11, NRG1, IGF2, ESRRG, APLNR, AMHR2, TNFSF8, UCN, NMB

Column: 12672_2025_2184_MOESM1_ESM.pdf-10-GREM1
Genes (41): LACRT, LTA, CCR4, CD40, ANGPT1, HDGFL3, UCN2, MIF, TNFSF12, INHBA, IFNL2, CXCR5, VIP, SAA2, CRLF3, SEMA6C, OGN, RETN, PTH2, AR, SEMA4C, TGFB2, INSL5, SEMA3B, C3AR1, PF4V1, IL20, PDGFC, IFNA16, NODAL, IL17B, IL38, ADCYAP1R1, TNFSF9, IL4, IFNA8, STC1, EGFR, FGFR1, NRG2, IL10

Column: 12672_2025_2184_MOESM1_ESM.pdf-10-GREM2
Genes (42): TNFSF13, SEMA3C, STC2, SEMA4D, CCN3, CXCR6, PPY, CMKLR1, ENG, NRG3, CCR5, PTHLH, IL17C, LTB, XCL1, FGFR2, ADIPOR1, MLN, OSGIN1, INHBB, SBDS, IFNL3, C5AR1, IFNA17, UCN3, PDGFD, IL36RN, SEMA6D, TGFB3, IL11, CSF1R, HGF, RETNLB, LECT2, ANGPT4, PGF, IL5, IFNB1, AVPR1A, TOR2A, IL21, INSL6

Column: 12672_2025_2184_MOESM1_ESM.pdf-11-FLT1
Genes (37): IL31, IL36B, IL7, IFNGR1, MPL, RXRB, MC1R, PGR, HLA-C, NRP2, TNFRSF8, IL24, TNFRSF10C, HNF4G, IFNK, IFNLR1, SDC4, ROBO3, PLXNB2, IL12RB2, NR2C1, TNFRSF18, IL13, GALR3, NR3C2, TGFBR1, GNRHR, PRLR, IL36R, XCR1, LGR4, PTGFR, IL6R, IL18, IFNA4, NR0B2, IL17RD

Column: 12672_2025_2184_MOESM1_ESM.pdf-11-FLT3
Genes (37): IL25, NR4A1, SORT1, MC2R, PLXNB3, IFNA10, IL19, IL20RA, GCGR, IL2RA, IL13RA1, IFNA5, IFNW1, IFNGR2, TNFRSF9, NR1D1, LGR5, GPER1, PGRMC2, TGFBR2, CXCL8, HTR3A, RXRG, IL36G, RORA, TNFRSF10D, PTH1R, IL32, TNFRSF19, NR2C2, MTNR1A, IL7R, OGFR, IL17RE, PTAFR, HLA-E, IL15

Column: 12672_2025_2184_MOESM1_ESM.pdf-11-FLT4
Genes (37): PLAUR, IL16, NR2E1, IL33, HTR3B, LGR6, IL2RB, TNFRSF11A, TGFBR3, RORB, TRHR, IFNA13, IL26, IFNA6, IL13RA2, IL20RB, PLXNC1, IL1RN, CXCR1, IL9, SSTR1, TNFRSF1A, IL1A, PTH2R, S1PR1, MC3R, MTNR1B, NR1D2, IL18R1, GPR17, GHR, PTGDR, OPRD1, NR4A2, IFNAR2, IGF1R, HLA-G

Column: 12672_2025_2184_MOESM1_ESM.pdf-11-FPR1
Genes (37): IGF2R, NR4A3, IL18RAP, S1PR2, IL2RG, NGFR, IL15RA, SSTR2, GPR32, CXCR2, IL21R, IFNA14, IL2, NR1H2, THRA, HTR3C, KIR3DL1, OPRK1, PTGDS, TXLNA, TNFRSF1B, IL17A, LHCGR, TNFRSF12A, RARA, PLXNA1, IL27, PLXND1, NR2E3, MC4R, IFNA7, GHRHR, IFNGR1, TSHR, IL1B, RORC, IL34

Column: 12672_2025_2184_MOESM1_ESM.pdf-11-FPR2
Genes (36): SSTR5, SCTR, IL4, IL22RA1, IFNA8, PLXNA2, IL2RB, TUBB3, NR2F1, LIFR, IL9R, IFNGR2, PPARA, OPRL1, GPR33, HTR3D, TNFRSF21, IL1R1, IFNA16, TNFRSF13B, PTGER1, IL20, MCHR1, NMBR, THRB, IL10RA, NR5A1, NR1H3, IL31RA, IL17B, GHSR, KIR3DL2, RXFP1, IFNL2, IL38, RARB

Column: 12672_2025_2184_MOESM1_ESM.pdf-12-KIR2DL4
Genes (26): IFNA10, CD4, RHOA, TNF, GRAP2, KRAS, ZAP70, HRAS, IFNGR2, ICAM1, PDCD1, GZMB, PLCG1, CHUK, ULBP2, NFATC3, PIK3CB, PPP3CC, CD28, SHC2, IL5, TYROBP, LAT, IFNAR2, RAC1, CHP2

Column: 12672_2025_2184_MOESM1_ESM.pdf-12-KIR2DL5A
Genes (26): ICAM2, PIK3CD, TNFSF10, CTLA4, PRKCQ, ICOS, NFATC4, CHP1, NFAT5, LCK, GRB2, IKBKB, RAC2, IFNA13, PRF1, IFNA1, SHC4, ULBP1, ITK, IL10, NRAS, KRAS, CD8A, CSF2, SYK, CDC42

Column: 12672_2025_2184_MOESM1_ESM.pdf-12-KLRC1
Genes (25): NRAS, PRKCA, PTPN6, NCOR2, IKBKG, TNFRSF10D, IFNA14, SHC3, PPP3R1, PAK1, CD40LG, RAC3, TEC, CASP3, LCP2, PIK3CG, IFNA2, PPP3CA, ARAF, NFATC1, CD8B, FCGR3A, KLRK1, ITGAL, IFNG

Column: 12672_2025_2184_MOESM1_ESM.pdf-12-KLRC2
Genes (25): BRAF, SHC1, LAT, CSF2, KIR2DS1, PTPRC, CBLC, BID, PIK3R5, IFNA4, IFNA16, PPP3CB, FCGR3B, FOS, PAK1, NFKB1, ITGB2, AKT3, PAK2, PRKCB, HCST, NCK1, PPP3R2, NFATC2, TNFRSF10C

Column: 12672_2025_2184_MOESM1_ESM.pdf-12-KLRC3
Genes (25): JUN, CD3D, PPP3CC, RAF1, CD48, NCK2, PIK3R1, KIR2DS3, GRB2, CHP2, TNFRSF10B, IFNA17, PTK2B, LCK, NCR1, PAK3, PLCG1, TNF, CBL, IFNA5, AKT1, RELA, NFATC3, PRKCG, MAP2K1

Column: 12672_2025_2184_MOESM1_ESM.pdf-14-IL29
Genes (12): RELA, TLR4, PELI3, CAMP, MAVS, TLR3, CLEC4E, TRAF6, TLR2, IKBKB, IL1B, CASP1

Column: 12672_2025_2184_MOESM1_ESM.pdf-16-Il18
Genes (25): MX1, DEFB4B, IRAK1, UBE2V2, OAS3, DEFB103A, RNASEL, TNF, AIM2, MAP3K7, CYLD, CEACAM8, TIFA, TLR7, CTSK, IRF7, STAT3, CGAS, EGFR, MYD88, GSK3B, IFI16, IL10, SYK, TLR8

Column: 12672_2025_2184_MOESM1_ESM.pdf-16-Il18_1
Genes (23): STAT3, IFI16, EGFR, IRF7, UBE2N, TLR8, TNF, CGAS, FCN3, OAS3, IL10, GSK3B, AIM2, IRAK1, DEFB103A, TLR7, MYD88, MAP3K7, IL32, CTSK, MX1, CYLD, C5AR1

Column: 12672_2025_2184_MOESM1_ESM.pdf-16-Il18_2
Genes (25): CTNNB1, GSK3B, MX1, AIM2, IL10, UBE2N, FCN3, CYLD, STAT3, MYD88, TLR7, IRF7, IFI16, OAS1, CGAS, IRAK1, CTSS, MAP3K7, EGFR, DEFB103B, TNF, C5AR1, TLR8, ELAVL1, DEFB103A

Column: 12672_2025_2184_MOESM1_ESM.pdf-16-Il18_3
Genes (27): PELI1, CTSS, TNF, IRF7, MX1, TLR8, ELAVL1, STAT3, CGAS, DHX33, GSK3B, DEFB103A, CYLD, EGFR, CTNNB1, C5AR1, IL10, OAS1, AIM2, MYD88, MAP3K7, UBE2W, IRAK1, DEFB103B, IFI16, C5, TLR7

Column: 12672_2025_2184_MOESM1_ESM.pdf-16-Il18_4
Genes (26): TRIM5, C5, RNASEL, IL10, OAS1, TNF, MX1, TLR8, IRF7, PELI1, TLR7, MYD88, MAP3K7, IRAK1, CTSS, DEFB103B, CTNNB1, PDE12, STAT3, ELAVL1, DEFB103A, C5AR1, GSK3A, AIM2, CGAS, IFI16

Column: 12672_2025_2184_MOESM1_ESM.pdf-18-Slc11a1
Genes (20): HMGB1, CMA1, IKBKG, TIRAP, BTK, TICAM2, MYH9, CCNA2, TRAF2, IL12B, F2RL1, TICAM1, PRKDC, IDO1, TRIM25, CLEC4D, MSR1, RIPK2, BST2, STAT1

Column: 12672_2025_2184_MOESM1_ESM.pdf-18-Prl
Genes (21): HMGB1, ARF6, STAT1, MSR1, TRAF2, TICAM2, TRIM25, IFNL3, TIRAP, MAPK9, IFIT1, IL12B, TICAM1, IRF4, CXCL10, MFF, C3, F2RL1, CEBPB, BTK, PIK3CA

Column: 12672_2025_2184_MOESM1_ESM.pdf-18-Myc
Genes (27): DNM1L, RNF135, CRKL, PRKX, CXCL10, IFNL3, TRAF2, IL12B, CEBPB, F2RL1, JAK1, IRF4, TICAM1, IFNL2, RIPK2, STAT1, TXNIP, BTK, PIK3CA, HMGB1, VEGFC, TIRAP, MAPK9, PIAS3, IFIT1, UCP2, MSR1

Column: 12672_2025_2184_MOESM1_ESM.pdf-18-ARG1
Genes (28): BTK, PRKACA, IRF4, IL12B, TRAF2, CEBPB, TXNIP, HMGB1, TIRAP, TICAM1, SAMHD1, CCL5, IKBKG, PIK3CA, FLT4, C3, F2RL1, JAK1, STAT1, CRKL, MAP2K7, PRKN, CXCL10, IFIT1, IFNL2, BST2, RIPK2, SLX4

Column: 12672_2025_2184_MOESM1_ESM.pdf-19-RNF125
Genes (25): STAT2, CFTR, ITGAV, TRIM55, ITGAX, TRIM8, NOD1, TRIM21, ERN1, AXL, S100A9, AHSG, TRIM27, IL15, IKBKE, TRIM65, NLRC4, MASP1, MS4A8, CALCOCO2, FOXO3, CD14, ABL1, SQSTM1, TLR9

Column: 12672_2025_2184_MOESM1_ESM.pdf-19-RNF125_1
Genes (20): TRIM71, TIPE2, TRIM21, TLR9, MASP1, S100A9, NOD1, TRIM24, TRIM49, IL15, PURA, AXL, CD14, CALCOCO2, SQSTM1, NLRC4, TRIM56, IKBKE, ERN1, STAT2

Column: 12672_2025_2184_MOESM1_ESM.pdf-19-Zbtb20
Genes (22): TRIM45, TRIM58, ITGB2, MAP1LC3C, TP73, TLR9, TIPE2, NOD1, TRIM23, TNFSF10, TRIM21, S100A9, SQSTM1, ERN1, MASP1, CD14, IRF8, IKBKE, IL1R2, TRIM56, CASP7, NLRC4

Column: 12672_2025_2184_MOESM1_ESM.pdf-19-ASCC3
Genes (22): IRF8, ACE2, NOD1, AKT1, TRIM47, S100A9, CASP7, SQSTM1, TLR9, IKBKE, IL27, NLRC4, TRIM56, TRIM42, MID1, NLRC3, ADIPOQ, ITGB2, MUL1, TIPE2, TRIM23, WNT9B

Column: 12672_2025_2184_MOESM1_ESM.pdf-19-MASP2
Genes (22): TRIM6, ADIPOQ, TRIM38, TLR9, IRF8, AKT1, TRIM32, TRIM15, IL27, IL33R, PPP1CC, NOD1, IKBKE, WNT2B, CASP7, NLRC4, CNOT8, TRIM28, S100A9, MMP9, TRIM56, ITGB2

Column: 12672_2025_2184_MOESM1_ESM.pdf-20-MAPK1
Genes (25): LY96, GAS6, HAMP, PYCARD, PACSIN1, PGLYRP3, IRAK3, USP4, NOS2, TLR1, DUSP1, RGS2, DEFB1, RUBCN, IRF5, IL1RAP, CCL17, PCBP2, CLEC7A, TUFM, DEFA1, HSP90B1, CAMKK2, APOA1, ATF4

Column: 12672_2025_2184_MOESM1_ESM.pdf-20-NLRP4
Genes (27): HAMP, LST1, DUSP1, LRRK2, CCL17, UNC5CL, MRGPRX2, WNT3A, SERPINB9, HSF1, IRF5, NOS2, LY96, TLR1, CLEC7A, RUBCN, DEFB1, DEFA1, DCD, IRAK3, IL1R1, PYCARD, APOA1, JAK3, NLRX1, DOK3, ITCH

Column: 12672_2025_2184_MOESM1_ESM.pdf-20-NLRP4_1
Genes (24): NLRX1, TLR1, CD300LF, HSP90B1, PYCARD, PIK3C3, NOX1, ZBP1, JAK3, HSF1, UNC93B1, IRF5, DEFA1, NOS2, LY96, CDKN2A, E2F1, IL1R1, IRAK3, DCD, ITCH, IL33, CLEC7A, PCBP1

Column: 12672_2025_2184_MOESM1_ESM.pdf-20-NRIP1
Genes (24): E2F1, PLCG2, NFAT5, NOX1, WAS, HSP90B1, TLR1, IRAK3, IL1R1, ITCH, SCARB1, DEFA1, CLEC7A, DICER1, TRPM2, LILRA2, RHBDF2, PYCARD, IFIT2, PRKCD, ZBP1, NLRX1, UNC93B1, IL33

Column: 12672_2025_2184_MOESM1_ESM.pdf-20-NRIP1_1
Genes (24): JAK2, IRAK3, ZC3H12A, CD300A, IL13, NFAT5, NOX1, CLEC7A, IL17C, HSP90B1, NLRX1, TRPM2, PYCARD, PRKCD, IFIT2, ZBP1, UNC93B1, IL33, DCN, GNAI2, NLRP6, NTN1, DEFA1, PROS1

Column: 12672_2025_2184_MOESM1_ESM.pdf-21-Dlk1
Genes (21): ZFPM1, DDX41, SOCS1, AQP3, FADD, TYK2, F11, FCN1, IRAK2, IFNAR1, SRXN1, CD46, IL4R, KHSRP, GZMM, TREML2, STUB1, ATG5, NAIP, PLG, DDX1

Column: 12672_2025_2184_MOESM1_ESM.pdf-21-DLK1
Genes (21): BID, CD46, SOCS1, ATG5, SELENOK, IRAK2, HRG, TYK2, RARRES2, PGLYRP4, MAP3K5, CASP8, IL36R, RAG1, VLDLR, NAIP, PPARGC1B, CLEC1B, MIF, F11, PKLR

Column: 12672_2025_2184_MOESM1_ESM.pdf-21-Tnip1
Genes (23): ELF1, CBL, PML, SOCS1, PLTP, UBQLN1, TYK2, IRAK2, NOTCH1, GP2, SFTPD, NR1H3, CASP8, GATA6, PLA2G4A, C5AR2, CCL2, TAX1BP1, CD46, ADAR, TPST1, PGLYRP4, PTGES

Column: 12672_2025_2184_MOESM1_ESM.pdf-21-TNIP1
Genes (29): NR4A3, BPIFA1, CFLAR, TAX1BP1, IRAK2, IFNAR1, IMPDH2, SFTPD, CD46, DUOX2, SOCS1, KCNJ8, FADD, MAPKAPK2, GATA4, STAT6, PLEC, TREM2, SREBF1, CD8A, GBP2, ADRB2, PMAIP1, TNFRSF1A, TNFSF11, GRN, SERPINE1, AIRE, DHX36

Column: 12672_2025_2184_MOESM1_ESM.pdf-22-C1QC
Genes (34): CARD18, SIRT1, CCDC88A, XIAP, C1QA, SIGIRR, NLRP1, CD36, NFKB2, PTAFR, PIK3CB, MALT1, CXCR2, CCR6, APOBEC3A, MAP3K8, ZMYND11, COPS5, SCARF1, PIAS4, FBXW5, IL17F, IFNA1, IRAK4, MAP2K6, SIAH1, BIRC2, PTK2, TAB2, NLRP9, CYBB, SMARCE1, TOLLIP, MEFV

Column: 12672_2025_2184_MOESM1_ESM.pdf-22-C1qb
Genes (37): NLRP12, XIAP, NKIRAS2, CAV1, IRAK4, NLRP1, TBKBP1, RELB, ARRB2, TAB1, TAB2, ZMYND11, SOCS3, NFKB2, IFNA1, LPCAT2, C8A, PTPN2, XBP1, LY86, NLRP11, CD36, BCL3, CRP, MALT1, SIGIRR, AAMP, IL17F, IRAK1BP1, RPS19, MBL2, NFE2L2, MEFV, LILRA4, CLTC, CEBPE, PTPN6

Column: 12672_2025_2184_MOESM1_ESM.pdf-22-C1QB
Genes (37): SOCS3, TAB1, IRAK4, CEBPD, NFATC2, FLI1, MEFV, ACHE, CAV1, TP63, PTPN2, CAMK2A, RELB, NLRP13, KDM1A, XBP1, PTPN6, CRP, ARRB2, NLRP12, CD36, ABCG1, RIPK1, BIRC3, RANBP9, SIGIRR, SIAH2, IL17F, IFNA1, CD22, MAP2K2, TAB2, THRB, DHX58, NFKB2, SELE, MBL2

Column: 12672_2025_2184_MOESM1_ESM.pdf-22-C1QB_1
Genes (37): SMAD6, XBP1, HRAS, CEBPD, PTPN6, NLRP12, REST, DHX58, MEFV, IRAK4, CD180, PTCH1, RELB, CD22, RUNX3, GRK5, C4A, NLRP8, RIPK1, BIRC3, FGF7, MTOR, MBL2, ELMOD2, TAB2, NFKB2, MAP3K14, MTA1, TAB1, NUP153, PGLYRP2, SOCS6, COPS8, IFNGR2, SOCS3, CRP, CD37

Column: 12672_2025_2184_MOESM1_ESM.pdf-22-C1QB_2
Genes (37): RNF41, NFKB1, LRRFIP1, MTOR, CD180, PTPN6, TRAFD1, VEGFA, PROCR, SLC15A4, DMBT1, TAB2, TAB1, MEFV, DHX58, XBP1, IFNA2, BIRC2, MAP3K14, IFNGR2, SOCS3, MMP7, OTUD5, HDAC1, IRAK4, NLRP5, TRAIP, RELB, HSP90AA1, HRAS, STAT4, C4A, CSF2RB, MBL2, CD274, SMAD6, PGLYRP2

Column: 12672_2025_2184_MOESM1_ESM.pdf-23-JUN
Genes (34): AIMP1, AP3B1, AKAP10, EPOR, BTN3A1, CASP6, IL25, ATF3, C8B, SFTPA2, CISH, CFH, PTPN11, IL6ST, GAB1, PDCD1, YJEFN3, ELANE, SIGLEC15, OTUB2, C1S, ITPR3, C1R, CR2, RNF5, PLK1, IRF9, F2R, GLRX, RBCK1, INPP5D, IL2RG, SIGLEC1, RASGEF1B

Column: 12672_2025_2184_MOESM1_ESM.pdf-23-GNAI3
Genes (31): IFNGR1, DEFA4, PIAS2, SLAMF1, YJEFN3, OTUB1, PPP4C, HERC5, MST1R, IFI6, RNF31, AP3B1, IGF1R, PDCD1, CHGA, GNB2, LGALS4, SIGLEC11, NOXA1, CFH, C4BPB, SIGLEC10, ELANE, IRF9, ETS1, DUSP16, INPP5D, LY9, ING4, TRAF1, DYNC2I2

Column: 12672_2025_2184_MOESM1_ESM.pdf-23-Gnai3
Genes (30): CTSB, SLAMF1, IL13RA1, C4BPA, PTGES2, SPI1, PELI2, RAB11A, ITPR1, ACAP1, BCL10, PTPRC, HMGB3, SIGLEC9, FCGR1A, TRPV2, PIK3R1, IFI6, ADAM10, VASP, PDCD1, CNPY3, TNFRSF13B, TCF4, LGALS4, TRAF1, MAP3K1, PIAS1, FCN2, ELP2

Column: 12672_2025_2184_MOESM1_ESM.pdf-23-CD53
Genes (29): APCS, PIK3R1, TRAF1, DUOX1, CNPY3, LGALS8, IFITM1, CFP, CYBA, PTGS2, UBD, F2RL2, DHX9, CTSB, SIGLEC8, TRAF5, NLRP7, GOPC, ERAP1, MAP3K3, IL21, PTMA, HMGB2, BCL10, PIAS1, FZD1, RGMB, S100A10, TYRO3

Column: 12672_2025_2184_MOESM1_ESM.pdf-23-SNX27
Genes (32): FOXA2, TRAF5, WDR62, SIGLEC7, CALM1, PKN1, AZI2, BIRC5, KITLG, ILF3, YWHAE, LGALS8, STIM1, CD300E, NLRP10, ICAM1, GLI1, PTMA, IFITM2, KPNA1, NKIRAS1, FFAR2, RFTN1, CALCA, F2RL3, SIVA1, CXCL11, NOX4, TNFRSF12A, PPIA, MAP2K1, NFKBIE

Column: 12672_2025_2184_MOESM1_ESM.pdf-24-TLR10
Genes (8): SMARCA4, C1QBP, SLAMF7, MAP2K3, TLR10, BMX, REL, USP7

Column: 12672_2025_2184_MOESM1_ESM.pdf-24-TLR10_1
Genes (8): RPS6KA4, SERPING1, SMARCA4, CARD6, SUGT1, SLAMF7, CSK, TLR10

Column: 12672_2025_2184_MOESM1_ESM.pdf-24-TLR10_2
Genes (8): TLR10, SUGT1, RETNLB, SCAMP5, CARD6, NLRP14, SH2D1A, C2

Column: 12672_2025_2184_MOESM1_ESM.pdf-24-TLR10_3
Genes (8): PSTPIP1, SH2D1A, TLR10, CCNT1, CARD6, NFKBIB, SARM1, C2

Column: 12672_2025_2184_MOESM1_ESM.pdf-24-TLR10_4
Genes (7): SLAMF8, C7, TLR10, PRKCE, MAP2K4, PSTPIP1, NCKAP1L
